Paper: PMC11624195 (part 4 of 4)
Gene lists read by software from the paper's tables and supplementary files (Rummagene). Names were converted to human gene symbols, whatever the organism studied; row order is not kept.

Column: 44319_2024_282_MOESM8_ESM.xlsx-Pure_targets-CLIP_Bound_Binding_sites_5_upregulated_and_stabilized_by_depletion_of_ZCCHC24
Genes (16): FOXK1, ARHGEF18, IRS2, HNRNPA1, GOLGA8B, HNRNPA0, UBE2C, RTN4, RRM2, RABGGTB, GMNN, MIDN, ZWINT, MRPS30, FAM162A, RPS3

Column: 44319_2024_282_MOESM8_ESM.xlsx-Pure_targets-CLIP_Bound_Binding_sites_5_downregulated_and_destabilized_by_depletion_of_ZCCHC24
Genes (31): EDEM3, PTGS2, ITGAV, SFT2D2, ZEB1, ACTG1, NOTCH2, DNAJC16, ZCCHC14, AFF1, APBB2, RASSF8, SLC6A6, PPP1CB, ARIH1, ZFHX3, TMEM39A, KIRREL1, SGMS2, PRNP, RSF1, GTF2A1, CANX, SLC25A37, ITCH, PAK2, FSTL1, IGF2R, SH3RF1, PDCD6IP, MFAP3
